Paper: PMC7051942
Source: Rummagene, which extracts columns of genes from supplementary tables. Genes are given as human symbols even where the study used another organism, and not in the table's order.

Column: Table_1.XLS-DEG-GeneSymbol
Caption: found to be upregulated and 205 downregulated in CD11c+ compared with CD11c− B cells (**Supplemental Table 1**)  List of DEG  Click here for additional data file
Genes (441): AASS, ABCB1, ABCG1, ABHD1, ABHD14A, ACP5, ACSM3, ADAM15, ADAP1, ADGRG5, ADPRM, AFF1, AFMID, AGAP3, AIRE, AK8, ANXA2, ANXA4, APBB2, APLP2, AQP3, AREG, ARHGAP32, ARHGEF10L, ARID3A, ARRDC4, ASB2, ASCL2, ATP11A, ATP1B1, B4GALT2, BACH2, BAMBI, BATF, BCAR3, BCAT1, BEX1, BHLHE40, BHLHE41, BLVRB, BMP8A, BMP8B, BUB3, C2, CADM1, CALHM2, CAMK2N1, CAMK4, CCDC144A, CCL3, CCL3L3, CCR7, CD1C, CD200, CD247, CD27, CD274, CD2BP2, CD38, CD58, CD6, CD68, CD80, CD84, CD86, CD9, CDC42EP3, CDCA7, CDKL5, CDYL2, CEP68, CFAP210, CFAP91, CFD, CH25H, CHI3L2, CHST7, CLIP2, CNDP1, CNN3, CNR1, CNTNAP2, CNTNAP3B, COL18A1, COL19A1, CORO2B, COTL1, CPEB4, CPNE5, CPPED1, CRIP1, CRIP2, CRIP3, CRY1, CSGALNACT1, CST7, CTSC, CXCR4, CYP2R1, CYTH4, DACT1, DAPK2, DCLK2, DDR1, DGKG, DHRS9, DHX32, DIPK1B, DNAH8, DOCK9, DOK3, DOK7, DPYSL2, DTX3, DTX4, DUSP22, DUSP4, DUSP6, E2F1, E2F2, EBI3, ECHDC3, EGR4, EHD1, ENC1, EPS8, EYA2, FA2H, FADS3, FAM111B, FAM169A, FAM229B, FAS, FBXL16, FBXO15, FBXO32, FCER2, FCGBP, FCGR2A, FCGR2B, FCRL3, FCRLA, FES, FGD4, FGFBP2, FGR, FNDC5, FOLR2, FOXD1, FOXJ1, FUCA2, GABRA3, GFOD1, GINS3, GKAP1, GLRX, GNA11, GNB4, GNG3, GPR137B, GPRASP1, GPRIN1, GRN, GSN, GZMH, H1-10, HES1, HMOX1, HOMER3, HOPX, HSBP1L1, HSPA2, HSPA6, ID2, IFI30, IGF1R, IGSF22, IKZF2, IL2RA, IL2RB, IL3RA, IL4R, IL6, IL6ST, INTS7, IRAK3, IRS2, ISG15, ITGAX, ITGB2, ITGB7, ITPRIPL1, ITPRIPL2, JPT1, KANK1, KANK2, KCNG1, KCNH8, KHDRBS2, KIF3B, KLF4, KLHL14, KLK1, KNL1, KREMEN2, KSR1, LCMT2, LCP2, LDLR, LGALS1, LGALS2, LGALS3, LHFPL2, LHPP, LILRA3, LILRA4, LILRA6, LILRB1, LILRB2, LIMS2, LRATD2, LRP8, LRRC25, LRRC73, LSP1, LSR, LTK, LY96, MACC1, MAK, MAPK13, MCF2L, MCTP2, MEGF6, METTL8, MFSD2A, MGAT3, MGAT5, MGAT5B, MPST, MT1F, MT2A, MYADM, MYO1F, MYZAP, NBEA, NDRG2, NDRG4, NDST1, NDUFC2, NEU4, NIBAN1, NINJ2, NKG7, NMB, NNMT, NOC3L, NOD2, NOL4L, NOXA1, NR3C2, NRIP1, NSUN7, NTHL1, NTNG2, OPLAH, OTULIN, OXCT2, P2RY14, PACSIN1, PAG1, PAM, PATJ, PBX4, PCED1B, PDXP, PEBP4, PELI2, PHGDH, PHLDB2, PHLPP1, PHPT1, PIF1, PIK3AP1, PITPNC1, PITPNM2, PLAAT3, PLD4, PLEKHA1, PLEKHO2, PLK2, PLPP3, PLXNA1, PLXNC1, PON2, POTEG, POTEI, POTEM, PPCDC, PPFIBP1, PPP1R14A, PPP1R18, PRAG1, PTAFR, RAB3C, RAC2, RAPGEF2, RASGRP1, RBPMS2, RELL1, RETREG1, RFLNB, RGL3, RIMKLB, RPS6KA4, RTL6, RTN4R, RUNX2, S100A10, S100A4, S100A6, SACS, SATB1, SC5D, SCAMP5, SCARB1, SCML1, SCN3A, SDK2, SELENOW, SELL, SELP, SEMA6A, SERPINB8, SGK3, SIGLEC6, SLAMF7, SLC11A1, SLC18B1, SLC19A2, SLC25A23, SLC25A29, SLC25A41, SLC2A5, SLC30A4, SLC37A2, SLC38A11, SLC39A8, SLC3A1, SMOC2, SMPD3, SNAPC1, SNRNP25, SNTB1, SNTG2, SORL1, SOX5, SPATA13, SPON2, SPRY1, SRGN, SRXN1, SSPN, ST3GAL5, STEAP1, SYNPO, SYT1, SYT11, SYT17, TANC2, TBC1D8, TBX21, TC2N, TCF4, TCL1A, TCL1B, TCP11L2, TESC, TEX14, TFEC, TGM2, TIAM2, TLE2, TLL2, TLR9, TMEM123, TMEM263, TMEM74B, TNFAIP2, TNFRSF1B, TOX, TOX2, TP53I3, TPST1, TRABD2A, TRAM2, TRERF1, TRIB1, TRIB3, TRIM45, TSEN54, TSPOAP1, TTC38, TUBD1, TUNAR, TWF2, TYMS, UGCG, UGT8, USP27X, VAMP1, VASN, VASP, VEGFA, VPS26B, WNT16, XYLT1, YBX3, ZBED3, ZBTB16, ZBTB32, ZBTB47, ZBTB7B, ZC4H2, ZDHHC21, ZEB1, ZEB2, ZMIZ1, ZNF135, ZNF219, ZNF300, ZNF415, ZNF426, ZNF618, ZNF629, ZNF667, ZNF683, ZNF829, ZNF853, ZSCAN18, ZYG11A
